Gene lists read by software from the paper's tables and supplementary files (Rummagene). Names were converted to human gene symbols, whatever the organism studied; row order is not kept.

Genes (153): EP400, HTR2C, PARP16, RPS3A, RPSA, RPL23, MAGED2, DDX39B, ODC1, MBD2, PUM1, RPS3, TTI2, ZBED3, AKR1C3, TEX11, RPS20, LRCH2, DDX55, RPL32, CWF19L1, RBMX, CSKMT, HSPA8, EIF4G2, ADAM9, TSR1, MIB1, PRRC2A, TOMM20, SCGB2B2, SLC25A3, CCT6A, WDR43, RPGR, URB1, MVB12B, HSPA9, FASTKD4, UBASH3B, CKAP5, VPS13D, NAP1L4, MRPL3, SRCAP, RPL13A, EEF1B2, SNRPB, SF3B3, NOP56, CNOT1, RAB3GAP2, KCNS3, PHETA2, RPL30, DNAJC27, NOL11, RACK1, SNX5, DKC1, RPS11, PTCD3, ATP6V0E1, TEX14, RPL3, TPT1, RAB3GAP1, RPL39, RPLP2, ATP5F1B, DGLUCY, EIF4G1, KANSL2, AMMECR1, CCNB1IP1, OSCP1, RPL10, EIF4A1, CAMK1D, RPS8, POR, MED24, COBLL1, RNF149, CHD8, RPL17, CEP295, IPO7, EEF2, KIF9, RPL21, RPL7A, TIMM23B, RPL37, SLC47A1, POU6F2, MAGED4B, NOP53, RPL12, RPS2, RPS12, LARGE1, EIF4A2, MAGED4, RPL4, RPL13, GNL3, PRPF39, RABGGTB, RC3H2, TNPO2, SACK1A, IARS1, NOP58, MAP4K3, ATP2B4, RPL18A, EIF3A, ZNF157, PPAN, TCP1, AIMP2, DENND4A, RPL23A, TMEM107, EIF5, RPL5, UBAP2, SIGLEC11, UBAP2L, MAN1B1, TAF1D, AAK1, KHDC4, TMEM232, VPS29, PABPC4, TRO, RPS13, ZNF771, RPL27A, PPP2R5A, FOCAD, BTBD9, NUDT13, FKBP5, GTF2A1, USP34, RANBP1, EIF1AX, AP1G1, NUCLEOLIN, CCAR1
Column: 13059_2021_2391_MOESM2_ESM.xlsx-snoRNA_matrix_v3-Unnamed_30
Caption: of Lykke-Andersen et al. (corrigendum version of the original paper) using their relaxed criterion [**2**]  Additional file 2. Supplementary table S5 describes the abundance across tissues and characteristics of all expressed snoRNAs and their host gene

Genes (154): EIF4A1, RPL21, ZNF157, KHDC4, UBASH3B, RPL4, KCNS3, MVB12B, RPS2, RANBP1, DDX55, SNRPB, TIMM23B, SCGB2B2, RPSA, TNPO2, PPP2R5A, TPT1, RPL23A, COBLL1, RPL30, ADAM9, VPS29, RPL17, TOMM20, TTI2, MIB1, KIF9, EIF4G1, EP400, TCP1, PARP16, DKC1, AP1G1, MAN1B1, HSPA8, RPS8, ATP5F1B, HTR2C, SIGLEC11, UBAP2L, TMEM232, DDX39B, RPS13, ZNF771, EIF3A, MAP4K3, TAF1D, MAGED2, IPO7, BTBD9, LRCH2, DGLUCY, SLC25A3, MAGED4, PRRC2B, DNAJC27, POU6F2, HSPA9, AIMP2, CNOT1, RAB3GAP1, ODC1, PRPF39, CSKMT, RPLP2, MBD2, TSR1, CEP295, RPL10, RPS3A, RPL7A, RPL13, CCAR1, TMEM107, TRO, FKBP5, PUM1, RPL12, PTCD3, RABGGTB, CKAP5, RPL5, SF3B3, RPS20, EIF4G2, RPL3, CWF19L1, RPL23, POR, GTF2A1, RAB3GAP2, NOP53, NOP56, TEX11, IARS1, RACK1, EIF5, RPS11, RBMX, TEX14, EIF4A2, CAMK1D, PABPC4, RPL27A, EEF1B2, AKR1C3, GNL3, URB1, RC3H2, PRRC2A, MED24, ATP2B4, RPL32, FOCAD, CCT6A, EIF1AX, NOL11, RPL39, RPS3, WDR43, PPAN, USP34, DENND4A, LARGE1, CHD8, KANSL2, AMMECR1, SRCAP, CCNB1IP1, NUDT13, SACK1A, AAK1, MAGED4B, NUCLEOLIN, SNX5, RPGR, ATP6V0E1, RPL18A, ZBED3, SLC47A1, OSCP1, VPS13D, RPS12, NOP58, MRPL3, RPL37, FASTKD4, NAP1L4, EEF2, RPL13A, PHETA2, RNF149, UBAP2
Column: 13059_2021_2391_MOESM2_ESM.xlsx-snoRNA_matrix_v3-Unnamed_31

Paper: PMC8176728
